Paper: PMC9356015 (part 1 of 2)
Source: Rummagene, which extracts columns of genes from supplementary tables. Genes are given as human symbols even where the study used another organism, and not in the table's order.

Column: 41598_2022_17604_MOESM5_ESM.xlsx-DEGs_silenced-Unnamed_0; 41598_2022_17604_MOESM5_ESM.xlsx-DEGs_silenced-symbol
Caption: the adult brain cortex, may have been expressed in the developing brain. We identified 3**5**  Supplementary Information 5
Genes (242): SINHCAF, CATSPER1, ATP7A, SLC67A2, NAIP, HK2, CD274, GPR15, DSC1, RAB11FIP1, RUNX2, ITK, ZFP57, TAS2R40, ZNF107, DOK2, TCP11L2, NAALADL1, RPS6KA5, LGALS2, LGALS4, RPL3L, ZAP70, PRDM5, AK9, RPH3AL, ZNF81, TNFAIP8, CTBS, HS3ST3B1, FCRL6, LAMP3, COL19A1, CATSPERG, FCRL3, CXCR2, DAPP1, ZNF674, PROK2, KRT72, GZMH, NCR3, AKR1E2, ZNF683, KLRF1, IL7R, FPR2, FNDC3B, THEMIS, CACNA1F, LPCAT2, XCL2, DOCK11, VENTX, ITGA4, MMP23B, TBC1D10C, IQGAP2, TSPAN32, CRTAM, FYB1, CASP5, STK26, RBM47, IKBIP, LHX4, CXCL6, DRAXIN, UPK3A, ATAD2B, XCL1, ATP11C, RP2, SPNS3, NKG7, TBX21, PDK1, DDX60L, ZNF430, KLRB1, PTPN7, BLK, GZMK, BRWD3, GNGT2, XCR1, MGAM, TMC8, TENT5A, HORMAD1, EVPL, KLHL6, TFEC, CELSR1, SLFN12, GZMB, TLR8, TTC22, LGR6, CASS4, SLC18A2, CXCL1, XPNPEP2, KIF27, IL1RAP, GPAT3, KRT73, PIK3AP1, ARRDC5, SERPINB8, CIMAP2, LILRB4, TBX6, EPS8L1, F2RL1, ZNF217, DSE, KCNH7, CTSW, CD72, STRC, MME, PLAG1, CD79B, TKTL1, CENPK, PTPRC, POPDC2, CR1, ALG10B, SPTBN5, CYP4F3, PDE3B, BIRC3, FAM241A, STEAP4, MEI1, TTC16, CEP135, HSD17B13, SMC4, ARHGAP18, USP37, H2AC11, BACH2, PIK3CG, LAD1, EDA, PRRG4, SHPRH, ESR1, ANKRD53, DLGAP5, FHDC1, GCSAML, GNLY, LIM2, OSM, SAMD9, CD19, GZMA, SLC26A2, C4BPA, KIAA0825, FCAR, SLC1A7, TM4SF19, CD247, SGMS2, APOBEC3G, FAM3B, TNFRSF13C, KLF5, DCAF4L1, OASL, LAIR2, RBM41, TLDC2, DPYD, PLD4, LRRC69, NABP1, TOP2A, ZNF852, PMAIP1, SLCO4C1, TRARG1, HOXC4, PLAC8, TET2, CYSLTR1, ODAD1, INTS6, MBOAT1, CXCL8, SH2D2A, PPP1R3B, SLC25A24, C8G, TMEM102, KRTCAP3, RASAL3, NOD2, TNFAIP6, CAPN12, PDE6G, ITPRIPL2, ANXA2R, MGAM2, ZNF891, DISC1, CD3D, SDR42E1, ABI3, MZB1, CD160, ZNF486, F5, N4BP2, LAG3, KCNN4, ITPRIPL1, SYNE3, MPZL3, DOCK8, HRH4, ST8SIA4, CD244, RIBC1, CARD6, ZNF100, HBG1, CCR1, SYTL1, MPZL2, SLFN5, CLCF1, HLA-DOB, CLIC3, CD8B, LEPR, CSF2RB

Column: 41598_2022_17604_MOESM5_ESM.xlsx-DEGs_maxPrenatal-Unnamed_0; 41598_2022_17604_MOESM5_ESM.xlsx-DEGs_maxPrenatal-symbol
Caption: the adult brain cortex, may have been expressed in the developing brain. We identified 3**5**  Supplementary Information 5
Genes (52): ZNF430, IKBIP, EPS8L1, EDA, ZNF81, DSE, ZNF217, DRAXIN, N4BP2, FAM241A, SMC4, LEPR, FHDC1, PLAG1, CELSR1, ZNF100, RP2, AK9, BRWD3, ZNF486, ATAD2B, PDK1, TM4SF19, TOP2A, DOCK11, LPCAT2, PIK3AP1, ANKRD53, SINHCAF, PROK2, CXCL8, TLDC2, TET2, MBOAT1, ATP11C, USP37, DLGAP5, RIBC1, IQGAP2, BACH2, HBG1, SLC25A24, FNDC3B, ST8SIA4, CEP135, KRTCAP3, TKTL1, ZNF107, HK2, CD247, ITPRIPL1, CENPK

Column: 41598_2022_17604_MOESM5_ESM.xlsx-GO_prenatal-Gene
Caption: the adult brain cortex, may have been expressed in the developing brain. We identified 3**5**  Supplementary Information 5
Genes (35): ANKRD53, EPS8L1, TET2, HBG1, BACH2, PIK3AP1, LEPR, TOP2A, SMC4, HK2, RP2, PDK1, TKTL1, PROK2, CEP135, IQGAP2, ST8SIA4, DLGAP5, USP37, DOCK11, DRAXIN, EDA, CXCL8, SINHCAF, ZNF217, CD247, DSE, CELSR1, FHDC1, PLAG1, ATP11C, N4BP2, ATAD2B, LPCAT2, AK9

Column: 41598_2022_17604_MOESM2_ESM.xlsx-DE_individuals-Ensemble_ID
Caption: cortex tissue from ten mice (Df[h15q13]/+) reported by Gordon et al.19 and Al-Absi et al.1**2**  Supplementary Information 2
Genes (2206): FHIP2A, EIF2S3B, TMEM161B, COX8A, MPHOSPH9, RUVBL2, C1orf159, NRSN2, TTC32, B4GALT3, PCMTD1, EBP, KCTD9, TRAPPC11, LAD1, AGAP1, SERPINB8, PTPN7, SERINC5, ERGIC3, PTPN11, PGAP3, FBXO30, CHMP1B, PPFIA1, RNF25, ACSL4, MEI1, PRKDC, TMEM106B, CCAR1, ASTL, NICOL1, GNAQ, LRRC4, CRIP3, PPP1R37, PRSS23, GZMA, EXOC8, RAP1B, SYNGR3, SUZ12, ELP6, SNX13, MED13, LRP6, VEGFB, PELI2, ZNF638, QARS1, USP37, TANK, MTMR4, CD8A, ZGLP1, MYSM1, UCKL1, JAK2, ADAMTS10, CAPN5, AJM1, RPL13A, SRPK2, KDM5A, THBD, GADD45GIP1, TTC22, ZMIZ2, CDK10, TRPT1, ING3, ANXA2R, BNIP2, ANAPC2, CCDC121, THAP2, MYO15B, COG3, FAM3A, CACNA1F, TGFBR2, RGPD2, CFAP410, NFE2L2, COX4I1, TMEM165, RPS14, ADGRB2, ADAM10, USO1, LUC7L3, NCR3, ENTPD4, SNX22, COMMD4, BAALC, PKN1, ZSCAN30, POLR2B, PAPOLG, ACTR1B, SIPA1L2, H2AX, SLC67A2, NSRP1, SMARCA2, ZDHHC20, PLEKHJ1, RABGAP1, GCC2, ATF2, NDUFAF3, PLEKHM3, HOOK3, VPS13C, NDUFS8, AGAP5, KMT5C, C8G, ZNF429, HEATR5B, LTN1, MGAT4A, NEK7, TAF1, SAXO4, NXPE3, BCL10, RANBP9, EIF4G3, NKG7, DHX33, OGT, USP53, ANAPC11, CMTM6, KLHL15, FLI1, MASP2, CRIP1, ISYNA1, HEXD, NDUFA11, AFDN, ZNF737, EVPL, BCL2, RPS6KA4, AGO3, TOP2A, MAP3K1, ZNF267, CPEB4, GKAP1, FBXW7, ADPRS, PDE6G, DNHD1, RPL26, JOSD2, APRT, NAMPT, LACTB, GNL3L, ZNF385C, HLA-DMA, MYO10, ZNF644, FAM234A, EPS8L1, ARID4A, LZTR1, PDZD8, IRS1, RASA1, RBM41, TAB3, TRIM33, ACAP3, CBLL1, ALCAM, MIDEAS, TMX2, LGALS4, PRDM5, DNAJC17, DMXL2, RCBTB1, NUFIP2, FBXW5, CHUK, FOSL2, DCTPP1, BLTP1, PAG1, ACAP2, EIF5A, LGR6, ITM2C, CCN3, MRPL37, TMSB10, PIH1D1, PDP1, IDH3B, AP4M1, TMEM205, CRLF3, TPP2, CPEB2, PGGT1B, IFIT2, PLCH2, TRPS1, CARNS1, B4GALT5, NELFB, FBXO44, UCN, ARFGEF1, PSMD8, MOGS, HGH1, CD79B, SMARCD1, IL6ST, MYDGF, TM2D3, GDPD5, GCSAML, BRSK1, NAV3, REEP4, NUTF2, DDX17, TMEM176B, HCST, FPGS, FOXN3, PPP1R14B, DPYD, CCR1, CUL5, NDUFA9, SYTL1, GIPR, DSTYK, OSGIN2, WSB1, SLFN12, FAAP100, VAT1, KMT2C, ACER2, AP5M1, COMMD1, JAG2, P2RX4, TP53I13, CHMP2B, KIR3DL2, CSGALNACT1, FAM13B, SORL1, PUM2, LIN52, SLMAP, HIVEP1, SLC25A30, C21orf91, FGFBP2, TCF7L2, C5orf15, SOS1, FNDC3B, MIF, COL19A1, RNF38, LIG4, RUNX2, HORMAD1, WDR26, DBN1, SRRM1, NCOA2, NEMF, EML3, UBR3, SHC2, NCOA3, SEC23A, AP1AR, MON2, PDE3B, SIRT1, LGALS1, MVB12A, ANKS3, SLC75A1, BICD2, ZFAND2B, KIR2DL1, PGM5, CNOT1, CDYL2, TMEM160, SGK3, NDUFB7, ABCG1, ZNF674, CLIP1, FBXL6, USP8, CCDC82, RAB21, EML4, RBM12B, DCAF4L1, RSRC2, NDUFS7, LRRC75B, FPR2, MCTP1, DLGAP5, RGS9, FSD1, FNDC3A, ZFP36L1, CDC37, PLAC8, BRD10, CHCHD10, ZNF217, DMTF1, ZDHHC17, SMDT1, REX1BD, C1orf122, PDLIM1, KRT73, PODN, RSF1, TSPOAP1, CEP170, COPZ2, ELF2, MGAM, TRIM24, TMEM67, STRN3, SSH2, ZKSCAN1, TMF1, DLG1, ARFGEF2, ABHD3, KRT72, ABHD14B, CYB5R2, SUSD6, PRMT1, HIF1A, TWSG1, NFYA, OASL, TRIM17, C2CD5, NT5C2, RPS16, WNT10B, ATP11B, ITFG1, EEA1, RNF13, SLC19A2, DNAJB14, SNRNP25, TCEAL4, SEC24B, AGL, CLDND2, TPR, CDC14A, KIAA0825, ZBTB35, P2RY1, LAG3, DBP, BAZ1A, NRIP1, RLIM, DGKQ, RNF169, HIPK3, THOC6, COX14, ZNF654, LRCH1, PMM1, IGFBP4, TRMT1L, IFT80, STK26, UPK3A, GARRE1, EFR3A, MME, ARID1A, ZNF581, LTK, SATB1, ADAM9, XCR1, DENR, BSPRY, CDK17, HSF1, WBP4, CCNG2, MXRA7, TP53INP1, BLZF1, GBP1, PET100, PUM1, DCK, TOP1, RECQL4, DUSP16, CCNK, CTBS, PRKCB, STX2, SLC29A2, CXCL1, HEATR9, PTGDS, DOCK9, ZBTB18, PPP1R3B, HYCC2, SNRPA, MYC, RASA2, SOX12, GPR27, OSBPL11, CEP135, SLAIN2, FCRL6, TMEM161A, ARRDC4, KAT2B, ANKRD12, NR1H3, TNPO1, TMED3, NIN, CSNK2B, SYCP2, SNAPC2, XRCC3, FUBP3, EIF6, NDUFB9, AK9, RYBP, PLEKHF1, ARHGAP44, PLXNC1, ZCCHC2, CUTA, CHM, PIGU, SMCHD1, GSTP1, SEL1L, GZMB, ELK3, MYL5, IFIT5, TMEM258, SNRK, FUOM, PRKCE, GGA1, RAB3GAP1, MELTF, MEGF9, GTF2A1, DNPEP, FRMD4B, METTL4, LGALS9B, MBNL1, DGKZ, ABHD12, XCL2, D2HGDH, SOAT1, NSMCE1, GHDC, MAN2A1, RIGI, PDK1, HLA-DOB, RNF111, RASSF1, RPS5, PIK3CG, MYO1G, ADGRG1, SPNS3, ISOC2, LAMP3, CIAO3, RHOC, MED13L, NBPF8, NAA25, TUBB4A, SYNGR1, USP25, OTUD7A, RHOF, RNF187, SLC39A3, JMJD1C, AUP1, OXR1, SPTY2D1, ATP11C, ZNF700, KDM1B, COMMD7, SHPRH, ORMDL2, KDM3B, ITPR1, RBL2, KTN1, SECISBP2L, P2RY11, TIMM10, DPP8, TENM1, MRPL24, STX1B, HOOK1, SAMD10, RPS28, HES6, COL6A2, MZT2B, DNAJC13, TOB1, DSE, XRN1, KBTBD7, PXK, CD244, LMBRD2, LDAF1, ROCK2, WIPF1, MARCHF7, CTU1, GABPA, SP3, PIK3R3, ARHGAP33, KIF27, ADGRE2, TLE4, GNA13, SERPINB6, NOTCH2, TM7SF2, FBXW11, TMEM102, HEY2, AKR7A2, RASSF3, NPAT, NAA50, BLOC1S6, SON, RAB11FIP1, IPMK, FAM153A, KCNAB2, MTMR1, RNPEPL1, CSNK1A1, STRN, ELOVL5, MARCHF9, LCAT, BRWD3, CACNB1, ACTR2, ARID4B, PPAT, PYCR3, BLOC1S1, SLC6A6, ZFP57, KMT2D, APAF1, MPP7, ULK3, TRAPPC10, NAPRT, ZBTB11, SDF2L1, PIK3CB, PCBP4, SLC38A2, ASAP1, ZMYND19, TOPORS, HAUS6, KIF5B, AFF1, COA3, STAG1, OGFRL1, ADM5, RRM2B, SPATA13, AP1S1, ZNF322, PVALB, CUEDC2, AASDHPPT, MTPN, PDPK1, TOR1AIP1, FOXN2, DDTL, ITGA4, RNF145, TMEM176A, CD7, ADNP2, TMEM143, CDC42EP1, NPTN, FADS3, CD81, STK25, EMSY, HSPBP1, CORO7, SPTLC1, GAMT, MYZAP, MICOS13, SELENOW, CD160, PCMTD2, LCN12, ERBIN, CREB3, CHD2, SAMD9, UFC1, EXD3, ARRDC1, IBTK, NIT2, BRMS1L, PPP4R2, ARRDC5, LOC128125822, MZB1, NTHL1, IRS2, CPNE8, NSD3, KLHDC3, SEC24A, KIF19, NR3C1, TXNDC16, LIMS1, CASS4, IRF3, TMEM138, PAPOLA, LMTK2, CPEB3, NSMF, MGMT, NFKBIZ, GPR162, MPND, RPL36, CDKL5, SLK, C8orf76, KANSL1L, VARS2, SLC25A45, KDM3A, STK17B, BOD1L1, RECQL5, FAM217B, E2F3, PMAIP1, SNF8, CDK13, RPL3, NPM2, DDX21, ADNP, MVD, DHX29, SSR4, ZFAND5, SAMTOR, RBM47, BRD3, STK38L, NFAT5, NIPBL, ERCC6, METTL26, JRKL, NDUFB8, HACL2, RTN4R, IQGAP1, NMRAL1, HMG20A, TUT7, MRPL54, C19orf53, ARGLU1, LRRK2, FKBP10, PUS7, TIE1, ZNF100, SREK1, KCNJ2, RBFOX3, TMEM175, RESF1, EIF3A, TRIM25, NUP58, ETHE1, RNASEL, FBXL15, HMGXB4, COLQ, SENP6, GOLGA6L9, PFKFB2, CHD7, PPP1R16A, XIAP, CDC42EP3, GUCY1B1, SGMS2, SMARCAD1, TEX264, ITGA6, IPO7, CEP192, MLLT11, OSM, PNRC2, DSEL, LRRC37B, USP47, GIT2, FMR1, TMEM208, HOXC4, FCRL3, LTBP4, DIP2B, HECA, NENF, ATF7IP, BBIP1, TMEM123, SAMM50, GK, KRAS, ZSWIM6, F12, KLHL8, SLC8A1, NEIL2, MCMBP, ZNF200, ZNF516, OTUD1, ATP2B1, RMND5A, SMYD5, ANKRD44, MXRA8, KLHL2, TMEM163, CAPN12, ELF1, C6orf120, USP22, MR1, RPS9, IGFBP2, FEZ1, SLC4A7, PHF20, GNGT2, ADA, STRC, ZNF761, FAS, TRAPPC6B, TTC38, ABCD2, RND2, ZAP70, SLC17A5, ANTKMT, RGPD8, GAB1, GRAMD1C, ARNT, SMC3, RPL39L, MBD3, TENT4B, MIF4GD, LSM7, ASB7, DCTN4, TRAPPC2L, TSPYL4, ZRANB1, ITCH, BTBD6, SLC71A1, ACADS, CCDC187, NKTR, CEP295, SGSM2, ATP6V1F, PIN1, CDV3, ZNF585A, RPL10, ITPRIPL2, LPCAT2, TRIB1, FAHD2B, CD8B, CEMIP2, RUBCNL, YTHDC1, POLR2L, PAQR8, AXIN2, PDE7A, SPTBN5, ASXL2, APC, ZNF708, RNF149, EEFSEC, NEK4, FANCG, FYB1, SLTM, CIPC, MMAB, ZNF81, NAA80, DCP2, GPR153, OTUD4, TLR4, ZEB2, KIR3DL1, F5, NME3, MUS81, TLDC2, RPL19, RNASEH2C, PAN3, TRPM7, KIFC2, PPP1R12B, PAXX, DYNC1LI2, CYLD, VPS51, RAD21, EXOC1, DDX6, HK2, PSIP1, ABHD18, GABBR1, PHTF2, TBC1D15, B3GNT7, ACY3, RHOT2, MYLIP, ZBTB1, ZNF736, RCE1, ASPSCR1, ATXN1, AIDA, ZFP36L2, ZFPM1, RNF113A, SMCR8, MOSMO, CRB2, ALKBH8, KDM7A, PAK2, ZNF611, NR2C2AP, SLC22A15, TSPAN33, CHPF, KIF13A, SMURF2, B4GALNT4, YTHDC2, ZBTB37, CTNNBIP1, ZNF608, FNIP1, TUBB, DEGS1, LILRB4, SLC25A40, KLHL9, SEPTIN7, TKTL1, VIPR2, RPUSD1, CXXC5, LGR4, SDE2, BCL6, C1GALT1, FRS2, CD19, FZD1, HHEX, C2orf69, DISC1, FLVCR1, PALM, ERAL1, AKR1E2, USP33, AFTPH, CASK, ARMC5, PSMC5, KATNBL1, ABCA3, TMEM272, CPD, MON1A, KCNN4, SLC2A3, TWF1, FAM241A, CERCAM, DOCK11, RPUSD3, PPARGC1B, SIGLEC12, HS3ST3B1, TBK1, PRR36, TMOD2, MXD1, ABO, CLEC4G, PIKFYVE, RPL18A, USP38, ERCC1, OMG, DENND5A, WDR44, PRPF18, DDX3X, SPCS1, ATP5ME, TSPAN32, GPR68, TNFAIP6, MRPL55, SETD1B, TCP11L2, VAMP5, ASIC3, ZNF33A, SLC67A1, PHKG2, ZMAT1, ZNF326, LSM2, ZNF106, PIP4P2, BRWD1, PLSCR1, INTS11, SURF2, F2RL1, RAMP1, TTC33, ADCK2, TSTD2, RPS15, AMD1, SLC25A24, LMF2, PTPN13, PSMG3, CXCL8, CEP131, RELCH, ZMYND10, WWP1, GPS1, KIFC3, SLC18A2, ERBB2, PTGES2, STAG2, ZNF439, STXBP5, COLGALT2, ZNF683, FAM8A1, RECK, BBS10, SPEN, FAM167B, STYXL1, DACT1, C12orf75, USP32, DNAI7, LRSAM1, PNISR, GNB1L, ACSL6, VCPIP1, DEK, RCOR1, MMP23B, FAM13A, PRKAA1, IDH3G, THUMPD1, MORC3, CIB2, MAPK6, SSNA1, TRARG1, TRMU, RNF5, RTF1, CPNE7, OGA, PDZD4, ARFGAP1, PHIP, PNRC1, AGO2, MPV17L2, QKI, EBF4, AFF4, PRMT7, SBF2, KIR2DL4, BICRAL, TONSL, CNEP1R1, DHPS, ARHGAP5, PRADC1, REEP2, CYP4F3, PMS2, HLA-DRA, DGCR6L, BCLAF1, CYB561D2, ZNF891, ATL2, SKIL, RACK1, TIMM13, HMGCR, PGPEP1, SCCPDH, CREB1, KLF6, NOD2, ZFYVE28, DUS1L, LGALS2, GPAT3, FAM229A, TPRN, GALNT7, SNRPB, SMPDL3A, FCSK, MOB1B, TXNRD2, C22orf15, TRIM22, ME3, PRPF38B, HIPK1, SF3B5, ZNF185, EXOSC7, VCPKMT, P2RX5, MTM1, SARS2, PIGA, DRD4, FASTK, PWWP2B, BLTP3B, TAFAZZIN, ZNHIT2, PTAR1, GMCL1, YPEL2, CATSPERG, HECTD1, SETX, AP1G2, GNLY, NRBP2, INTS6, TRPV2, B4GALT7, SNAP23, RASSF4, ESR1, KIAA0586, SETD5, PHC3, MLLT10, SSBP4, ZNF136, ZNF628, PRDM10, EIF3G, HERC3, CDK19, LZTS1, LSM14A, NDUFB2, CAMK4, REV3L, CENPX, EIF4G2, PDE4B, HBG1, MZF1, FBXO11, NINL, PPP1R12A, SLC35B3, ARVCF, ZNF430, PTBP3, KANK3, TRMT2A, ZNF254, MRPL41, IQGAP2, SEPTIN1, FAM174C, CCDC9B, NUP50, ADD3, TEDC2, INO80D, THAP5, RAPGEF6, PICALM, EDEM1, TEDC1, ARL6IP4, AKR1A1, RAPGEF2, YTHDF3, AVL9, NAGLU, FGFR1OP2, PCSK4, R3HCC1, ATP5MC2, CCHCR1, TBC1D4, HBP1, TBX21, TRIM7, DOCK10, MRPL21, DENND1C, UBR5, PKN2, RP2, GEMIN7, TRA2A, LBR, ATP5MC1, B4GALT2, SGMS1, MYG1, TMEM43, RIBC1, FAM110A, WWC2, EPC1, BPTF, BIRC2, MRPL43, ATP6V1A, PCED1A, GTF3C5, EPAS1, ZNF844, GORAB, ZNG1F, CLINT1, CYSLTR1, HDAC10, CBL, ATRX, ZNF518A, RPS19, RGPD1, BAZ2B, DPP7, FAN1, ADAM17, SEC61G, ITSN2, NUDT14, ZNF853, TMEM141, TNFSF13B, ETFB, REEP3, CCDC117, EIF5AL1, TBX6, SF3B1, ZC3HAV1, PPTC7, POLI, KCNH7, NMUR1, LAIR2, TLK1, SNRPE, SLC16A11, ZFYVE16, EIPR1, SLC71A2, SNX18, EMP3, LRRC43, MRM1, RPGR, NR2C2, BCL7C, TENT2, SLC12A6, KLF7, EDRF1, SPAG9, THNSL2, KLF5, BACH1, TAOK3, MAP3K7, SAMD8, ABHD14A, RASGEF1A, SMARCA5, MRPS21, PRKAR1A, CSF2RB, VPS33B, HSD17B8, TMEM219, RNF6, RPL32, FAU, PSAT1, HAX1, RPL13, CHID1, GALE, SLC26A2, SMYD3, ATAT1, VENTX, RIC1, WAPL, FIBP, WDR18, RABEP2, UBR2, ABHD17A, RSPRY1, FBXO38, LRP3, EPB41, ARHGAP18, BAIAP2L2, PLAGL1, XPNPEP2, PHPT1, RING1, FOXO3, CYSRT1, KRTCAP2, TMIGD2, CNOT6, MOSPD3, CCDC126, SNX16, PRSS22, PLEKHH2, RALGAPB, CD247, ANKRD35, MIER1, AMH, VPS54, C8orf82, POLK, HAGHL, FAM91A1, TAOK1, TM4SF19, B3GNT5, CACNA2D2, NCOA6, MAP2K4, LOC102724560, TLR8, CD300H, CYB561A3, PRPF40A, ELMO3, CIMAP2, YJU2B, SNX17, ATAD2B, PRR5, EMD, ZMYM2, BABAM1, MGAM2, PLEKHA3, SETD2, LPGAT1, MTDH, LIN7B, ETS2, CD320, NAALADL1, GLI4, TTC14, TSTD1, CCDC154, S100A4, EIF2B3, ZNF281, B3GAT3, TTC31, PEMT, BIRC3, KIDINS220, TP53BP2, FAM120A, ETV3, TPST2, ERI2, FAM3B, POLR2I, MSH3, ACADSB, MINDY2, TAF4B, CEP97, TFEC, CREB5, FRYL, TOGARAM1, SLC2A8, ZNF550, BACH2, SURF1, DHX40, CCDC186, STK4, CATSPER1, CERT1, ANKRD53, NPRL2, HSD17B10, UBL3, CAB39, MPZL3, AGO4, METRN, GZMH, ANO6, SPON2, CD22, NEDD1, ZNF852, OSBPL8, SDCBP, DOCK8, TAF2, KIAA0232, IGFBP7, THEMIS, DYNC2I2, UBA6, ZNF35, TAB2, HIVEP2, DHX15, POLR1C, RPL3L, PHF20L1, ZNF358, CENPK, CCL4, COPS6, ATRAID, USP1, KRTCAP3, TDRD9, BORCS6, MAP3K2, EPB41L5, ATOSA, CCNL1, ZNF12, RLF, SGSM3, MVK, COL6A1, ANKRA2, ZC3H7A, MCM4, MC1R, RFNG, BZW1, NUP153, RELL1, SLC35A5, BROX, ZNF507, RBM33, LCNL1, CD302, SBNO1, IZUMO4, B3GALT4, WAC, PJA2, PDE6B, DOCK4, FAM131B, HLA-DPB1, PARP3, TASOR2, ARL6IP6, ZFR, GALNT9, DOK2, WDR74, TMBIM4, PLCL1, NEIL1, MAN1B1, NHS, ZNF24, BRAF, RBFA, UNC45B, G3BP2, EIF3I, IFI27L2, RHEBL1, SNRPD2, LRRC23, POMC, CDC50A, INTS2, TTC16, VKORC1, ARK2N, KLK1, SP100, HRH4, FAM76B, ABI1, PPP1R15B, SLC33A2, MAML2, CACNB3, TIMM44, N4BP2, RC3H1, HNRNPH3, COPZ1, CEMIP, SCRN2, NOXA1, IL7R, ACSL3, THOC2, BOK, TXNRD1, NT5C, SENP1, TAS1R3, MRPS34, GPR180, DPY19L4, APPBP2, FAM133B, PHGDH, PRPF39, JARID2, SYNE3, PPIP5K2, FKBP11, WDR19, PM20D2, MPZL2, ZNF16, RABGGTA, NACAD, KLHL24, SULF2, SERINC1, NDUFAF8, CCDC78, NAXE, PPIL4, HELZ, RTN4, ZC3H13, ZNF280D, PLAG1, SLC25A1, MTLN, PTGS2, FAM50A, SMG1, RNPC3, MBLAC2, MOSPD2, AKIRIN1, ADGRG5, INPP4B, PTBP2, NDUFV1, RPH3AL, DDX41, FOXO1, SDR42E1, JAG1, ZNF518B, CARD6, RNFT1, ITK, LPIN2, TSSC4, KDM6A, MTG1, B3GNT2, HRAS, ROBO3, MKLN1, SRSF10, H2BC18, ODR4, ABCA1, FNDC10, SOS2, BCAT2, NBPF15, DPM3, DGKK, STYK1, TMEM150A, IFI44, MED23, UBLCP1, ECI1, ZNF107, DDX60L, SLC35F5, HECW2, SLC37A3, TESK1, CD151, TMEM256, GPD1, GPBP1, DPY19L3, BATF3, ZNF770, REV1, FBXO33, CXCR2, ZNF776, YOD1, CCP110, LRRC69, SEMA3C, DNAJB6, CCDC93, ACTR3, ERFL, NCK1, DMPK, FHDC1, WRAP53, INTS6L, ZNF511, RASSF7, S100A1, MAGED2, SHOC2, RPP25L, GPAM, ZNF718, ENO3, BRICD5, ZNF493, LMF1, STMN1, SCARF1, SMNDC1, CCDC47, DVL2, SCAF11, CLK1, PIK3AP1, MRPL36, OSTM1, CEL, CRTAM, POFUT3, CD3D, ZBTB34, KMT2E, SH3GLB2, PLAAT3, ST8SIA4, BLTP3A, TMC8, MFAP3, AIP, SGK1, ZNF292, ACCS, PRPF31, LEMD3, NUMB, FBXL3, RICTOR, PIK3C2A, CLDN12, ABITRAM, RNF208, UNC13B, ATXN1L, ADISSP, KLRB1, ANKRD13C, SLC1A7, RPS6KA5, CEP85L, LRRFIP1, DOCK5, FGD4, PLD4, SCNN1D, YIF1B, PHF3, NDUFB11, PVRIG, ZZZ3, POPDC2, CEP350, IREB2, CD46, UBN2, GAB2, FCHSD2, XCL1, RAB5A, VILL, ERI3, PAXBP1, CHMP4A, CHD1, CPTP, CDK2AP2, RNF19A, ZNF577, LGALS8, RHOT1, CASP5, EPC2, PRRC2C, PTPRE, UBR1, MRPL52, FDXR, MRPL11, ECH1, SLFN5, GZMM, NABP1, CUL3, TELO2, SH2D2A, UBXN4, BCAT1, SLC10A3, SHISA4, PROK2, DHX36, EDEM3, CCDC22, SPOPL, CORO6, RMI1, CASP8AP2, KIR2DL3, PWWP2A, DSC1, PRKAG2, VPS4B, MSL2, OOSP3, ZEB1, PCOLCE, HMG20B, S1PR5, AKAP10, ANKRD28, GOPC, MAN1A1, BAZ2A, DENND4C, CLIC3, TMEM44, CEP83, ADSS2, GPRC5C, CELSR1, DRAXIN, IPO8, FCHO2, MAML1, TTF1, RASAL3, SPIB, ERCC6L2, ALG10B, CCDC85B, CIAO2B, TMEM132C, C12orf57, ROCK1, SIRT2, COMTD1, CHORDC1, ITPRID2, NBPF9, GLYCTK, TARBP2, BTAF1, MFSD12, LIN54, LYPLA1, DUSP2, VPS16, PNPT1, TMEM120B, VPS13B, PLD6, APOBEC3G, RALGAPA1, DEGS2, KIF2A, PIDD1, STXBP3, CAPN10, CD72, WNK1, ATM, RANBP2, ZNF579, IL6R, LEPROTL1, SENP7, DDO, KPNA4, ATG2B, CHSY1, RNF126, SLC30A7, ASH1L, PUF60, PRRG4, MIB2, PDLIM5, THOP1, TSR3, FBXW4, KLF13, TBC1D10C, KLRF1, CAVIN2, CDK5RAP3, ATXN7, CIB1, FAM174A, MIB1, LHX4, ADAM15, EME2, BRCC3, SLC35E2B, MCRIP1, PPP1R21, EDA, SYNJ1, PDS5B, SESN3, TBC1D14, DMXL1, NEDD8, HSD17B13, RB1CC1, ATP11A, WDR47, CORO1C, RAB22A, HDAC9, LATS2, TSLIG2, ARFRP1, SERINC3, ACADVL, MDK, BTBD7, PEX16, CCDC28B, OSBPL7, ARHGEF25, ZNF721, CALML6, UFL1, CEP19, URM1, RETREG1, SKAP2, MTMR6, RXYLT1, CRACR2B, UBE4A, AP4E1, OPA1, POMGNT1, PIWIL4, VPS28, IPCEF1, TACC1, CSGALNACT2, PIK3CA, ETS1, ODAD1, TUBG2, FCAR, PPP4R3B, TSC22D2, TSEN54, GMPPA, PLAAT4, NUBP2, PCYT2, ARL13B, FNIP2, RC3H2, CENPB, CORO2B, MTMR10, TCEA2, DCXR, UXT, GPR15, PHF6, TRIM41, HIC1, NUDT22, ANKRD26, DAPP1, PGAP1, ANK3, SLCO4C1, ANKHD1, PIGZ, CLK4, SCML1, RPS6KB1, ECHS1, FAR1, ACD, CALB1, PELI1, RSBN1, DGKH, ZNF296, HIP1, LIM2, SINHCAF, FAM89B, MAPK1IP1L, PIGQ, IFIT3, SPAST, SMC4, RAB11FIP2, CMTM1, ZNF486, APPL2, RBM25, NCAPH2, MRPS12, GOLGA4, PSMC3, KLHL6, WASHC4, KLF3, ITPR2, UPF2, PTPRO, VSTM1, DDX49, CENPT, SVIL, RPS6KA3, HIGD2A, DIPK2A, DMKN, IKBIP, BANF1, PAQR7, CCNT2, ARL2, CDPF1, ITGB1, AHCTF1, ARFIP2, CRK, MTF1, PRSS16, RTKN, CDK14, CCDC102A, ACSF2, BCS1L, SUCO, GFER, DYRK1A, ZNF236, UQCRC1, SNRPN, KAT6A, WFIKKN1, WDR46, PLXNB1, RSRP1, NAIP, NHERF1, CD79A, FBXO28, ZFX, ZNF414, LYST, FLAD1, CLCF1, MRPL51, SH3BP1, RB1, BAK1, TMOD3, IL32, CEP162, FAAP20, AKR1B1, MCRS1, CERS6, ZNF598, IFIH1, ATP7A, DNASE1L2, PCF11, LIME1, PEX10, ZNF219, TMEM134, IL1R1, DDX60, SPART, CISD3, CYC1, CNTRL, PPM1D, SGTB, KMT5B, FRY, ASPH, MRPL10, MAGI3, CCL5, ZNF148, IL1RAP, ACBD3, BDP1, BCLAF1P2, GOLPH3, UBQLN2, SIVA1, RAB14, PPP4R3A, TNFRSF13C, SNX10, MMD, TMEM87B, USF3, MBTD1, EGLN1, TAS2R40, NRBF2, PPM1B, GOLM2, SLC2A4RG, YIF1A, RPL18, ITPA, SLC40A1, H2AC11, RPS10, ZBTB44, C4BPA, CELF1, DDB2, HOPX, WDFY3, PTPN12, CTSW, MAP4K1, RFX3, TRAPPC6A, RBMS1, CHTF18, TNFAIP8, ARID2, PLXDC1, ATP5PO, RAB3GAP2, TPGS1, GZMK, AZIN1, ATP13A3, KLHDC4, LATS1, LRRC8B, TENT5A, PAOX, SARAF, PFKFB3, BTG2, OSBPL5, SNRNP40, DNAJC14, PHF2, LACTB2, RABL6, SIGIRR, NMB, CXCL6, FASTKD4, ZNF160, NOP53, ATP8A1, RANBP6, RSBN1L, PDCD4, HEATR5A, VEZF1, USP15, GPAA1, SPSB2, DHFR2, CNST, PPOX, ZNF41, HPSE, AKIRIN2, TUBG1, PTPRC, TFRC, WASHC1, ATG101, DICER1, ESCO1, AKR1C3, ANKRD36B, TRAPPC8, ZYG11B, HERC4, PYROXD1, VAMP8, DHRS1, EP300, LLGL2, CARD8, TRIM23, PAFAH1B3, CREBRF, TCF20, SPP1, SAT2, USP34, CACFD1, FHIP2B, TNRC6B, MCRIP2, RBBP6, UBASH3B, TET2, GPATCH2L, MBOAT1, RAD9A, RAB33B, C9orf72, BLK, NAA10, ABI3, CR1, TSNAX, MATK, SFXN4, MAMDC4, LEPR, SCYL2, GPR155, ITPRIPL1, ATAD2, ARRDC3, STEAP4, CEP120, TET3, DTX3, CD274
